Source: Rummagene, which extracts columns of genes from supplementary tables. Genes are given as human symbols even where the study used another organism, and not in the table's order.

Genes (8): C2, C3, C4A, C5, C6, C7, C9, PLEKHM1
Column: 41598_2021_98849_MOESM2_ESM.docx-3-A1
Caption: Supplementary Information 2

Paper: PMC8484445
